Source: Rummagene, which extracts columns of genes from supplementary tables. Genes are given as human symbols even where the study used another organism, and not in the table's order.

Genes (20): C3, FCGR1A, FCGR2A, FCGR2C, FCGR3A, FCGR3B, HLA-DMB, HLA-DOA, HLA-DPA1, HLA-DPB1, HLA-DQA1, HLA-DRA, IFNGR1, IFNGR2, ITGA4, ITGB1, NCF2, PTGS2, STAT1, TLR4
Column: 12885_2020_Article_6722.nxml--Gene_Symbol
Caption: of samples, involving 178 genes, as shown in Fig. 5; Tables 2, 3, and **4**  The differentially expressed genes in Leishmania infection pathwayHLA-DPA1TLR4IFNGR1C3FCGR3ANCF2HLA-DRAHLA-DQA1PTGS2ITGA4FCGR2AFCGR2CSTAT1HLA-DOAHLA-DMBITGB1HLA-DPB1FCGR1AFCGR3BIFNGR2

Paper: PMC7147062
